Source: Rummagene, which extracts columns of genes from supplementary tables. Genes are given as human symbols even where the study used another organism, and not in the table's order.

Genes (8): CST2 DYNLT5 FLG2 GPR174 GSC PLEKHS1 SRARP TMEM89
Column: fonc-10-01147.nxml--Ensembl_ID; fonc-10-01147.nxml--Gene_Synonyms
Caption: were identified as being independently associated with RFS in univariate Cox regression analysis (Supplementary **Table 2**)  Information of the 8 genes in risk score modelGPR174TCTEX1D1TMEM89CST2SRARPGSCPLEKHS1FLG2

Paper: PMC7412879
